Paper: PMC6141662
Source: Rummagene, which extracts columns of genes from supplementary tables. Genes are given as human symbols even where the study used another organism, and not in the table's order.

Column: fnana-12-00074.nxml--A_Primary_antibodies
Caption: the predicted molecular mass in cortical crude membrane fractions (Figure 4; Prior et al., 199**2**)  Colocalization of NFL, NFM, NFH and INT in VGLUT1+, VGLUT2+, VGAT+, PSD-95+ and GEPH+ puncta in the cerebral cortexVGLUT1VGLUT2VGATPSD-95GEPH
Genes (8): GPHN, NEFM, SLC17A7, NEFH, SLC32A1, INTU, NEFL, SLC17A6
